Gene lists read by software from the paper's tables and supplementary files (Rummagene). Names were converted to human gene symbols, whatever the organism studied; row order is not kept.

Genes (38): ANG, VAPB, NIPA1, SARM1, SETX, SQSTM1, OPTN, SOD1, UNC13A, MOBP, TAF15, CAMTA1, KIF5A, SPG11, TARDBP, PFN1, CHCHD10, GRN, CFAP410, ANXA11, TBK1, C9orf72, DCTN1, IDE, HNRNPA1, CCNF, DAO, FIG4, APOE, EPHA4, VCP, MATR3, TUBA4A, FUS, NEK1, UBQLN2, SCFD1, ATXN2
Column: iafd-20-1562553.nxml--Gene
Caption: be associated with the disease or an influence on the phenotype in ALS (see **Table 1**)  List of ALS genes identified by literature reviewANGANXA11APOEATXN2CAMTA1C21orf2C9orf72CCNFCHCHD10DAODCTN1EPHA4FIG4FUSHNRNPA1IDEKIF5AMATR3MOBPNEK1NIPA1OPTNPFN1PGRNSARM1SCFD1SOD1SPG11SQSTM1SETXTAF15TARDBPTBK1TUBA4AUBQLN2UNC13AVAPBVCP8p23.21p34-rs3011225

Paper: PMC6567555
